Paper: PMC11440057
Gene lists read by software from the paper's tables and supplementary files (Rummagene). Names were converted to human gene symbols, whatever the organism studied; row order is not kept.

Column: main.nxml-Table_2-Gene
Genes (28): PSD3, NBEAL2, PWWP2B, SMCHD1, CCDC77, NIPA1, AKAP10, MEGF10, DOCK1, GBP6, THRB, NSD1, SEC24A, B2M, ADAMTSL4, MXRA7, ZNF236, PRDM6, BAZ1B, HMGCS1, DIPK1A, HMGA1, OR6B3, EYS, FAM204A, TPPP, PACRG, ADCY2
